Paper: PMC7810922
Gene lists read by software from the paper's tables and supplementary files (Rummagene). Names were converted to human gene symbols, whatever the organism studied; row order is not kept.

Column: JCMM-25-411-s001.doc-2-Genesb
Caption: The discovery stage contains 298 subjects and the replication stage contains 413 subjects (Table **S1**)  Supplementary Material  Click here for additional data file
Genes (18): ADARB2, NUCLEOLIN, NDUFV2, HSPA1A, GJB6, MYH14, EYA4, GRHL2, CAT, IQGAP2, ACYP2, KCNQ4, GRM7, PCDH15, PTPRK, SOD2, GJB2, GLI3

Column: JCMM-25-411-s001.doc-4-Genesd
Caption: The discovery stage contains 298 subjects and the replication stage contains 413 subjects (Table **S1**)  Supplementary Material  Click here for additional data file
Genes (17): CDON, PODN, ERBB4, FHIT, DPP6, PLS1, AGBL1, KCNK1, NCAM2, PTPRN2, RIN3, EPB41L3, MTG2, DMAC1, SPINK14, AUTS2, DCTN6

Column: JCMM-25-411-s001.doc-6-Genesd
Caption: The discovery stage contains 298 subjects and the replication stage contains 413 subjects (Table **S1**)  Supplementary Material  Click here for additional data file
Genes (16): FHIT, MTG2, ERBB4, AUTS2, DCTN6, EPB41L3, DMAC1, KCNK1, PODN, AGBL1, NCAM2, SPINK14, PTPRN2, DPP6, CDON, RIN3

Column: JCMM-25-411-s001.doc-8-A_The_eQTL_analyses_of_rs35075890_in_13_types_of_human_brain_tissues_from_GTEx
Caption: The discovery stage contains 298 subjects and the replication stage contains 413 subjects (Table **S1**)  Supplementary Material  Click here for additional data file
Genes (7): DYNC2I1, GALNT17, PTPRN2, AUTS2, NCAPG2, ESYT2, VIPR2
